Paper: PMC11875321
Source: Rummagene, which extracts columns of genes from supplementary tables. Genes are given as human symbols even where the study used another organism, and not in the table's order.

Column: media-1.pdf-2-Gene; media-1.pdf-5-Gene
Genes (24): CCL3 CCL4 CCL5 CCR5 CXCL10 CXCL11 CXCL9 CXCR3 EBI3 IFNG IFNGR1 IFNGR2 IL12A IL12RB2 IL18 IL18R1 IL18RAP IL27 IL27RA LTA LTBR TNF TNFRSF1A TNFRSF1B

Column: media-1.pdf-3-Gene
Genes (11): CCL3 CCL4 CCL5 CXCL10 CXCL11 CXCL9 EBI3 IFNG IL12A IL18 IL27

Column: media-1.pdf-4-LTA
Genes (12): CCR5 CXCR3 IFNGR1 IFNGR2 IL12RB2 IL18R1 IL18RAP IL27RA LTBR TNF TNFRSF1A TNFRSF1B

Column: media-1.pdf-6-Gene
Genes (30): AREG CCL1 CCL11 CCL17 CCL22 CCL24 CCL26 CCR3 CCR4 CCR8 CRLF2 EGFR IL13 IL13RA1 IL17RB IL1A IL25 IL33 IL33R IL4 IL4R IL5 IL5RA IL9 IL9R TNFRSF25 TNFRSF4 TNFSF15 TNFSF4 TSLP

Column: media-1.pdf-7-Gene
Genes (5): AREG CCL1 CCL11 CCL17 CCL22

Column: media-1.pdf-8-CCL24
Genes (24): CCL26 CCR3 CCR4 CCR8 CRLF2 EGFR IL13 IL13RA1 IL17RB IL1A IL25 IL33 IL33R IL4 IL4R IL5 IL5RA IL9 IL9R TNFRSF25 TNFRSF4 TNFSF15 TNFSF4 TSLP

Column: media-1.pdf-9-Gene
Genes (16): AREG CCL1 CCL11 CCL17 CCL22 CCL24 CCL26 IL13 IL1A IL25 IL33 IL4 IL5 IL9 TNFSF15 TNFSF4

Column: media-1.pdf-10-TSLP
Genes (13): CCR3 CCR4 CCR8 CRLF2 EGFR IL13RA1 IL17RB IL33R IL4R IL5RA IL9R TNFRSF25 TNFRSF4

Column: media-1.pdf-11-Unnamed_0; media-1.pdf-14-Gene
Genes (14): CCL20 CCR6 IL17A IL17F IL17RC IL1B IL20RA IL22 IL22RA1 IL23A IL23R IL26 IL6 IL6R

Column: media-1.pdf-12-Unnamed_0
Genes (5): CCL20 IL17A IL17F IL1B IL22

Column: media-1.pdf-13-IL23A
Genes (8): CCR6 IL17RC IL20RA IL22RA1 IL23R IL26 IL6 IL6R
